Source: Rummagene, which extracts columns of genes from supplementary tables. Genes are given as human symbols even where the study used another organism, and not in the table's order.

Genes (8): DEPDC5, KCNA1, KCNH2, KCNQ1, SCN1A, SCN2A, SCN5A, SCN8A
Column: fneur-08-00348.nxml--Gene
Caption: to search for possible genetic risk factors, with a number of genes implicated (Table **2**)  Genes associated with sudden unexpected death in epilepsy (SUDEP)KCNA1SCN1ASCN2ASCN8ADEPDC5KCNQ1KCNH2SCN5A

Paper: PMC5517398
